Gene lists read by software from the paper's tables and supplementary files (Rummagene). Names were converted to human gene symbols, whatever the organism studied; row order is not kept.

Genes (33): ARID1B, ASH1L, ASXL3, CHD2, CHD8, CREBBP, DEAF1, DYRK1A, FOXP1, FOXP2, KDM6B, KMT2C, KMT2E, MBD5, MECP2, MYT1L, NCOA1, NSD1, PHF12, PHF2, PHF21A, POGZ, SATB1, SETD5, SIN3A, SKI, SMARCC2, TBL1XR1, TBR1, TCF20, TCF4, TCF7L2, ZMYND8
Column: v1.xml-Table_1-Unnamed_0

Paper: PMC6888864
